Paper: PMC6422190
Gene lists read by software from the paper's tables and supplementary files (Rummagene). Names were converted to human gene symbols, whatever the organism studied; row order is not kept.

Column: oncotarget-10-1625-s002.xlsx-Supplementary_Table_1-Supplementary_Table_1_List_of_hypermethylated_genes
Caption: sites as hypermethylated genes (519 sites in CpG island, 60 sites at shore region, **Supplementary Table 1**)
Genes (513): ACOT9, ACSL4, ACTN3, ADAM19, ADAMTS10, ADAMTS20, ADCY4, ADCY5, ADCY8, AFF2, AIFM1, AJAP1, ALS2CL, AMER1, AMOT, ANKMY1, ANKRD60, ANO1, APEX2, APLN, APOO, ARHGAP4, ARHGAP6, ARHGEF10, ARHGEF6, ARHGEF9, ARMCX5-GPRASP2, ASPG, ATP6AP1, ATP6AP2, B3GALT4, BAIAP3, BCAT1, BCL6B, BCORL1, BDNF, BEX1, BEX2, BEX4, BHLHE23, C14orf39, C1GALT1C1, C2CD4C, C5orf52, C8orf88, CACNA1E, CACNB2, CADM3, CAPZB, CARMIL2, CASK, CAST, CAVIN3, CBLN4, CCDC22, CCK, CCNQ, CD200, CD44, CD99L2, CDC25B, CDH8, CDKL5, CDO1, CENPV, CERS2, CFAP100, CHL1, CHODL, CHRDL1, CHRNA7, CHST7, CLCN5, CLDN10, CLDN6, CLIP4, CLSTN2, CLVS2, CNIH3, CNTNAP2, CNTNAP5, COL1A1, COL26A1, COL4A2, COX6B2, CPEB1, CPXM1, CRHR2, CRIP1, CRMP1, CRTAC1, CTNND2, CTXND1, CYYR1, DACH2, DBX1, DCAF12L1, DCAF12L2, DCDC2C, DGKI, DKC1, DLG3, DLK1, DOCK2, DOK6, DPP6, DRD4, DYNLT3, DYNLT5, DYRK2, EBP, ECRG4, EDA, EDN3, EFNB1, EGFLAM, ELK1, ELP3, EMD, EMILIN3, EMX2, ETV2, F2RL3, FADS6, FAIM2, FAM120C, FAM135B, FAM156A, FAM174C, FAM184B, FAM199X, FAM3A, FAM50A, FAM78B, FANCB, FAR2, FBXO39, FGD1, FGF13, FGF3, FGF4, FGFR1, FLNA, FMR1, FOXB2, FOXE1, FSD1, FUNDC2, FZD10, GAB3, GABBR2, GABRA2, GABRA4, GABRG3, GABRQ, GALNT12, GALNT13, GALNT17, GALNTL6, GALR1, GALR2, GATM, GBX2, GCM2, GDAP1L1, GDF10, GDI1, GK, GNAQ, GNL3L, GPC3, GPC4, GPR101, GPR139, GPR150, GPRASP1, GPRASP2, GPRASP3, GPX7, GRIA3, GRIN3A, GRM1, GSPT2, GSTP1, GYPC, H1-5, H3C8, H4C6, HAUS7, HBM, HCCS, HCFC1, HDAC6, HES3, HMGB3, HOATZ, HOXA7, HOXA9, HOXB13, HOXC10, HOXC11, HOXC12, HPRT1, HSD17B10, HTATSF1, HTR1A, HTR1B, HTR1E, HTR6, HTRA3, IDH3G, IDS, IGBP1, IGFBP2, IL13RA1, IL17D, INA, INSC, INSM1, IRAK1, IRS4, IRX4, JMJD8, KCNA3, KCNAB2, KCNB1, KCNC1, KCND2, KCNE1, KCNE5, KCNH2, KCNK12, KCNQ5, KCNS2, KCNT2, KIAA1614, KIF4A, KLF8, KRABD4, LAS1L, LDOC1, LEPR, LHX1, LHX8, LONRF3, LYPD5, MACROD2, MADCAM1, MAGEE1, MAGT1, MAL, MAMLD1, MAOA, MAP3K15, MAP7D2, MAP7D3, MBTPS2, MCHR2, MDGA2, MECP2, MEF2C, MORC4, MPP1, MSN, MT1G, MTM1, MXRA5, MYCN, MYH11, NAA10, NALF2, NCAM2, NDUFB11, NEFH, NEFL, NHS, NHSL2, NKAPL, NKRF, NKX1-1, NKX2-6, NMRK2, NONO, NOTO, NPHS2, NPR3, NPY5R, NR0B1, NSDHL, NTRK3, NUDT11, NUP62CL, NWD2, OCRL, OLIG2, OPHN1, PABIR2, PAX6, PCDH10, PCDH8, PCDHA2, PCDHB12, PCDHGB7, PCSK6, PDHA1, PDK3, PDZD4, PEAR1, PER1, PEX5L, PGK1, PGRMC1, PHACTR3, PHF19, PHF6, PHKA1, PHKA2, PHOX2A, PI4KB, PIEZO2, PIGA, PKP1, PLD6, PLPPR3, PLTP, PNMA3, PNPLA5, PODN, POLA1, PORCN, POU3F3, POU3F4, PPP1R3F, PRAF2, PRDM14, PRDX4, PRICKLE3, PRPS2, PSMD10, PTGDR, PTH2R, PUS3, QRFPR, RAB37, RAB39B, RAB9B, RADX, RALYL, RAP2C, RASL10A, RBBP7, RBM10, RBM4, RBMX, RBMX2, REPS2, RGS22, RIC3, RIMS2, RIPPLY2, RLIM, RNF113A, RNF128, RNF212, ROBO3, RP2, RPL10, RPL36A, RPL39, RTL5, RTL8A, RTL8C, RUFY1, RUSC1, SALL3, SCGN, SCML2, SCT, SDK2, SEMA6D, SERPINB9, SFMBT2, SHD, SHISA3, SHISA7, SHROOM4, SIM1, SLC10A3, SLC17A9, SLC19A1, SLC22A16, SLC22A3, SLC25A14, SLC25A43, SLC25A5, SLC27A6, SLC2A14, SLC32A1, SLC35F4, SLC4A8, SLC6A15, SLC6A2, SLC6A5, SLC7A4, SLC9A6, SLC9A7, SLC9B2, SMS, SMTN, SNAP91, SNTG1, SORCS1, SORCS3, SOX17, SOX3, SPAG6, SPEG, SSR4, ST6GAL2, STAC2, SUV39H1, SYN1, SYN3, SYP, SYT6, SYT9, SYTL4, TAB3, TAC1, TAF1, TAF9B, TAL1, TBC1D25, TBL1Y, TCEAL1, TCEAL6, TCF15, TCF7, TDRD5, TFE3, THOC2, TIMM8A, TLX1, TMEM164, TMEM215, TMEM47, TMTC1, TNFRSF8, TNFSF11, TOR4A, TOX2, TPBGL, TPM2, TRPA1, TRPC4, TSPAN7, TTBK1, TTC34, TTC9B, TTYH1, TUNAR, UBE2A, UBL4A, UBQLN2, UBXN10, UNC5D, UNCX, UPF3B, USP11, UTP14A, VAX1, VCF2, VMA21, VSX1, VWC2, WASHC3, WDR13, WDR44, WDR45, WNK3, WNK4, WNT16, WT1, XIAP, YAF2, YIPF6, ZBTB33, ZCCHC12, ZDHHC9, ZFP28, ZFR2, ZIC3, ZMAT1, ZNF135, ZNF177, ZNF185, ZNF215, ZNF275, ZNF41, ZNF432, ZNF454, ZNF470, ZNF471, ZNF502, ZNF577, ZNF655, ZNF674, ZNF71, ZNF875, ZNF880, ZSCAN1, ZSCAN12, ZSCAN18
